Paper: PMC10036033
Gene lists read by software from the paper's tables and supplementary files (Rummagene). Names were converted to human gene symbols, whatever the organism studied; row order is not kept.

Column: medi-102-e33210.nxml--Core_targets
Caption: As shown in Table **2**  Molecular docking results (kJ·mol−1)STAT3HIF1ASTAT1KaempferolAKT1QuercetinCCND1
Genes (5): AKT1, CCND1, HIF1A, STAT1, STAT3
